Paper: PMC13804963
Gene lists read by software from the paper's tables and supplementary files (Rummagene). Names were converted to human gene symbols, whatever the organism studied; row order is not kept.

Column: v1.xml-Table_2-Antibodies
Genes (8): AKT1, FASN, GAPDH, IRS1, KAT2A, LIPE, PLIN1, PNPLA2
